Gene lists read by software from the paper's tables and supplementary files (Rummagene). Names were converted to human gene symbols, whatever the organism studied; row order is not kept.

Genes (822): AADAC, ABCC11, ACADS, ACAT2, ACBD7, ACTC1, ACTL6B, ACTN1, ACTR10, ADAM32, ADAMTSL2, ADARB2, ADH5, AFG1L, AGBL1, AGPAT2, AGPAT3, AGPAT5, AHR, AK3, AKAP7, AKAP8, AKR1D1, ALG13, ALKBH6, AMY2B, ANGEL1, ANKFY1, ANKRD22, ANKRD33, ANKRD37, ANKRD39, ANKRD40, ANKRD44, ANKRD55, ANO9, APOL6, APOM, APOO, ARHGEF12, ARL14, ARMC2, ARMC6, ARMCX3, ARRB2, ARSK, ASB1, ASB10, ASB12, ASB4, ASB7, ASRGL1, ATOX1, ATP1A4, ATP2B1, ATP5F1E, B2M, BACH2, BBC3, BBS10, BBS12, BCAP31, BCAT1, BCLAF1, BDH2, BEND3, BRAP, BRCA1, BRINP3, BRWD3, BTC, C1QL4, CAGE1, CALB2, CALHM6, CARD14, CBLC, CBY2, CC2D1A, CCDC107, CCDC116, CCDC124, CCDC18, CCDC38, CCDC83, CCDC92, CCK, CCL11, CCL14, CCL4L1, CCL7, CCNO, CCR6, CCT4, CD160, CD207, CD209, CD300E, CD34, CD40LG, CD48, CDHR5, CDK5RAP1, CDX1, CEND1, CENPB, CEP162, CEP76, CEP89, CES5A, CFHR1, CGB1, CHAF1A, CHAMP1, CHD3, CHMP6, CHRAC1, CHUK, CIDEB, CIMAP1C, CIP2A, CISD1, CLC, CLPS, CLVS2, CMPK1, CMTM1, CNDP2, CNNM1, CNOT8, COMMD10, COP1, COPS5, COTL1, CPB2, CPVL, CPXM1, CRCT1, CRH, CRHBP, CRLS1, CRTC3, CRYAB, CSAG2, CSF2RB, CSF3R, CSGALNACT1, CT47A1, CT47A2, CTCFL, CTSH, CTU1, CUL9, CWC27, CXCL1, CXCL3, CXCL6, CYLD, CYP4F11, CYP4F2, DBR1, DBX1, DBX2, DCAF8L1, DCST1, DDA1, DDR2, DDX1, DDX23, DDX53, DEFB108B, DEFB132, DENND2D, DGKI, DICER1, DKC1, DLGAP1, DLX6, DNAJB2, DNAJB5, DNER, DNHD1, DNMBP, DRC7, DTWD1, DTX2, DTX3, DUSP16, DUSP26, ECI2, EFCAB5, EHD4, ELF2, ELOF1, ELP2, ELP4, EML4, ENPP2, ENPP6, ENTPD1, EPOR, ERBB3, ERBB4, ERBIN, ERCC8, ERGIC2, ERP27, ERV3-1, ESX1, ETV5, F2RL3, FAM107B, FAM124B, FAM13A, FAM234B, FAM9C, FANCE, FASTK, FBXL17, FBXO17, FBXO24, FBXO27, FBXO3, FBXO34, FBXO38, FBXO7, FBXW11, FBXW7, FBXW9, FCHO1, FEM1B, FIGNL1, FMN2, FNDC3A, FOXD4L4, FOXP2, FRAT2, FRMD7, FTCD, FUBP1, FUT4, FUZ, GAGE2A, GALNT14, GAPVD1, GARRE1, GATA2, GATAD2A, GBA1, GBP1, GBP4, GBP6, GC, GCH1, GCNT3, GDA, GDAP2, GEN1, GFRAL, GGA3, GLCE, GNAT1, GNS, GOLM2, GOLPH3L, GPATCH11, GPATCH8, GPD2, GPR160, GPR55, GPS2, GSN, GSS, GTF2IRD1, H2AB3, H2AC11, HAP1, HARBI1, HAUS8, HCAR1, HCLS1, HDDC3, HDGFL1, HEY2, HHATL, HMGN5, HOOK2, HOXA7, HOXB6, HOXD12, HRNR, HSD17B10, HSD3B1, HSDL1, HYAL3, ICMT, ICOSLG, IER3IP1, IER5L, IFI27L2, IFT122, IFT54, IGF2BP1, IHH, IKBKG, IL1A, IL1R2, IL1RAPL1, IL20, IL27RA, IL2RA, IL33, IL34, IL7R, INPP5K, INSIG2, INSR, INTS11, INTS6L, INTU, IPO5, IQUB, IRAK3, IRF2BP1, ITGB3, ITGB3BP, JADE1, JADE2, JAK1, KANK4, KATNB1, KBTBD7, KDM6A, KHNYN, KIAA1328, KIAA1586, KIDINS220, KLF16, KLHDC10, KLHDC2, KLHDC7A, KLHDC7B, KLHL42, KMT5B, KRT28, KRT80, KRT82, KRTAP10-2, KRTAP5-4, KY, LAMA2, LAMP1, LARP7, LAT2, LCE2B, LCE2C, LCMT1, LCN2, LDLR, LEO1, LETMD1, LIMS1, LIN28B, LIN9, LINGO4, LMNTD1, LMO4, LPAR4, LPL, LRCH3, LRP2BP, LRRC10, LRRC17, LRRC26, LRRC3, LRRC3B, LRRC43, LRRC56, LRRN1, LRRN3, LSM12, LUZP2, LXN, LYPD4, LYSMD3, MACROH2A2, MADCAM1, MAGEB18, MAP1LC3A, MARCHF8, MBNL2, MCRIP2, MDM2, MEAF6, MED10, MED29, MED8, MEF2C, MEI1, MEX3A, MID1, MIER1, MKRN2, MKRN3, MLH3, MLKL, MMAB, MOB1A, MORC4, MORN3, MREG, MRPL4, MRPL46, MRPL55, MRPS27, MRPS6, MS4A4A, MSRA, MUC4, MVP, MYBPHL, MYL12B, MYO15A, MYO19, MYO1C, MYO5A, MYOT, MYT1, NAPRT, NBN, NCAPH2, NELFB, NEURL3, NFAT5, NHERF4, NIP7, NLRP4, NME2, NMRAL1, NOAZFP, NOL12, NOP53, NR0B2, NR1H3, NR1H4, NR5A2, NSMCE2, NT5DC2, NUB1, NUDT12, NUFIP2, NUP58, NXPE2, OCLN, OLFM3, OSBPL3, OTP, OTUD3, OTX2, PABIR2, PAF1, PAFAH1B1, PAFAH2, PAG1, PAGE1, PALS1, PARP11, PARP12, PAX2, PAXIP1, PCDHB12, PCSK1N, PDILT, PDZD4, PDZRN3, PEX11G, PEX5L, PEX6, PGBD3, PGM1, PHF12, PHF21B, PHF6, PHLDA3, PHOSPHO2, PIGH, PIGW, PIP4K2A, PIP4K2C, PKHD1, PLA2G2D, PLCB2, PLD6, PLEKHA7, PLEKHG1, PLEKHG5, PLGLB2, PLIN3, PLOD3, PLPPR1, PMP22, PNMA8A, POFUT3, POLB, POLD2, POLE3, PPP1R13L, PPP1R9B, PPP2R2C, PPP2R5B, PPP2R5E, PRAMEF15, PRAMEF4, PRM1, PRPF40B, PRY, PSCA, PSD3, PSG11, PSMC3IP, PSMD13, PTGER4, PTPN2, PTPN3, PTPRF, PXN, PXT1, PYGM, PYHIN1, PZP, RAB11A, RAB18, RAB35, RAB3B, RAD1, RARS2, RASGRF2, RASL11B, RAVER2, RAX, RBM15B, RBM17, RBMY1F, RC3H1, RCL1, RDH12, RELA, RELN, RFESD, RFPL4A, RFPL4B, RFTN1, RHBDD1, RHBDD2, RIPK2, RIT1, RLBP1, RMDN1, RNASE8, RNF141, RNF167, RNF180, RNF185, RNF19B, RNF20, RNF31, RNF34, RNF40, RNF44, RNF5, ROMO1, RPE, RPGRIP1, RPP14, RRAS, RREB1, RSPH1, RTL9, RTP3, RWDD2A, RXFP3, S100A8, SBF2, SCARB2, SCD, SCGB2B2, SDCBP, SDR9C7, SEC22B, SEC24B, SEMA4D, SENP3, SENP6, SERINC5, SERPINH1, SF1, SFPQ, SGCG, SGCZ, SGF29, SGO1, SH3BGRL3, SHD, SHISA2, SHISA5, SHQ1, SIDT2, SIGLEC6, SIRAL1, SIX1, SIX3, SLC15A1, SLC16A1, SLC1A4, SLC22A5, SLC24A1, SLC25A19, SLC25A21, SLC30A7, SLC35E3, SLC35F1, SLC38A2, SLC38A7, SLC4A4, SLC5A7, SLC75A1, SLC9A9, SLPI, SMAD4, SMG6, SMPD2, SNRNP40, SNX14, SNX4, SOBP, SOCS2, SOCS7, SORCS1, SORT1, SPAG6, SPANXA2, SPANXN2, SPATA2, SPATA31A1, SPATA31A3, SPESP1, SPP2, SPPL2C, SPZ1, SRPRB, STARD3, STIM2, STK38, STMN3, STON2, STRAP, SUOX, SUPT5H, SUSD1, SYF2, SYT8, TAB2, TACC3, TAF2, TAF5, TAFA2, TAFA5, TAGLN3, TANC1, TARBP2, TARS3, TAS2R8, TATDN1, TAX1BP1, TBC1D17, TBC1D23, TBC1D5, TBL1Y, TCEAL5, TCF25, TDRD5, TELO2, TFPT, THEM4, THEM5, THRB, TIAM2, TIFA, TIMP1, TLR1, TM4SF18, TMBIM1, TMEFF1, TMEM121, TMEM126A, TMEM135, TMEM139, TMEM176B, TMEM179, TMEM185A, TMEM33, TMEM70, TMEM82, TMT1A, TNFRSF10B, TNFRSF11A, TNFRSF13C, TNFSF11, TNFSF4, TNPO1, TNRC6B, TNRC6C, TOMM7, TOP3A, TP53BP2, TPD52L1, TPSAB1, TRAF3, TRAFD1, TRAP1, TRAPPC5, TRIM23, TRIM37, TRIM41, TRIM55, TRIM63, TRIM75, TRMT11, TRUB2, TSC22D1, TSPAN13, TSR1, TUSC1, TUT1, TXNDC8, TXNDC9, TXNRD3, UBE2D2, UBE2J1, UFC1, UGT1A7, UHMK1, ULK3, UQCR10, URB2, USP20, USP33, USP6NL, VCAM1, VCF2, VIP, VPS28, VPS8, VSTM1, VWA8, WAC, WDR17, WDR19, WDR37, WDR47, WDR53, WDR59, WFDC11, WFDC8, WIPF1, WNT5A, WNT9B, WRAP53, XAGE5, XIAP, XRCC1, YPEL2, ZBTB22, ZBTB39, ZCCHC13, ZCCHC14, ZDHHC17, ZDHHC23, ZDHHC3, ZEB2, ZFP14, ZFP3, ZFP36, ZFPL1, ZFTRAF1, ZFYVE26, ZHX1, ZIK1, ZMAT5, ZMYM5, ZNF121, ZNF134, ZNF141, ZNF215, ZNF260, ZNF350, ZNF354A, ZNF420, ZNF449, ZNF471, ZNF548, ZNF549, ZNF567, ZNF575, ZNF609, ZNF660, ZNF680, ZNF695, ZNF699, ZNF718, ZNF746, ZNF777, ZNF93, ZNHIT3, ZNRF4, ZRANB1, ZRANB2, ZSCAN16, ZSCAN20, ZSCAN5B, ZSWIM8, ZXDB
Column: ncomms15865-s2.xlsx-COMBI-Unnamed_1
Caption: Supplementary Data 1

Paper: PMC5493756
